Paper: PMC12387767
Gene lists read by software from the paper's tables and supplementary files (Rummagene). Names were converted to human gene symbols, whatever the organism studied; row order is not kept.

Column: life-15-01156.nxml-Table_2-Gene
Genes (12): MT-ND1, MT-ND6, MT-ND2, MT-ND4, MT-ND5, MT-CO3, MT-ND4L, MT-ATP6, MT-ND3, MT-CO2, MT-CO1, MT-ATP8
